Paper: PMC10236159
Source: Rummagene, which extracts columns of genes from supplementary tables. Genes are given as human symbols even where the study used another organism, and not in the table's order.

Column: cd-23-0013_supplementary_tables_suppst1.xlsx-Supplemental_Table_2-Unnamed_1
Caption: Supplemental Table 1: Demographics and clinical data for donor Gife of Life Samples Supplemental Table 2: Putative Ligand-Receptor pairs comparing all cell types from single cell sequencing of tumor samples compared to healthy samples. Supplemental Table 3: Differential gene expression using linear mixed model analysis of cell types from spatial transcriptomic ROIs. Supplemental Table 4: Kras mutational profiling on select donor samples Supplemental Table 5: Antibodies used for multiplex immunofluoresence. Supplemental Table 6: Antibodies and RNAScope probe used for co-IF/ISH  Click here for additional data file
Genes (505): IL10RA, P2RY14, ITGA7, NTSR1, IL27RA, SSTR3, RTN4R, XCR1, AMFR, CCR6, TNFRSF11B, CRLF1, PVR, CD5, RET, MST1R, PECAM1, CDH5, CD151, KLRK1, AGTR2, PTPRS, ITGB4, ADGRL2, NPR1, CELSR1, CRHR2, CCR5, FZD9, PDGFRB, GPR37L1, CD177, CATSPER1, CACNA1C, CLDN4, CANX, IFNLR1, IL18RAP, BMPR1A, KIR2DL3, ITGA9, CCRL2, AQP1, PTCH2, CD9, VLDLR, TIE1, PROCR, FZD5, IL21R, RAMP2, ADGRB2, PLXNA2, CSF3R, MAG, HMMR, ACKR3, FGFR4, LILRB1, BOC, IFNGR1, TFR2, SSTR2, LILRB2, NRXN2, SLC40A1, IL15RA, IL7R, PLXNA4, IGFLR1, ERBB4, NOTCH3, ITGB7, TREM2, CNTNAP1, F2R, FPR1, LRP6, IL10RB, CD40, CNR1, HTR2A, SDC4, EDNRB, IL36R, VIPR1, CRHR1, NRP1, LPAR4, LRRC4, CFTR, P2RY12, MMP24, ADRB3, PTPRG, VIPR2, TLR5, OGFR, PTH1R, NPY1R, TRAF2, ADCYAP1R1, CMKLR1, FZD8, OPRM1, TNFRSF18, IL1R1, FGFR2, FZD7, NOTCH1, FXYD6, CCR3, TMPRSS6, FGFR3, HFE, ERBB3, CCR4, IL1RAP, EPHA1, NRXN3, S1PR1, CD44, HHIP, SCARB1, CD63, IL23R, UNC5A, GFRA3, TGFBR2, SDC2, FZD10, FZD1, ITGA2, ENG, IL4R, IL13RA2, MC4R, GRIN2C, CD4, NCSTN, PHEX, CD47, INSR, ITGB6, TSPAN1, AVPR2, KIR2DL1, IL20RA, IL6ST, KREMEN2, GPR37, JMJD6, ADRB2, FZD2, PLXNC1, ACKR4, OPRL1, PRLR, CD46, TNFRSF10D, SELP, CSF2RB, TNFRSF14, CSPG4, TNFRSF8, TNFRSF17, NTRK2, GPIHBP1, ZNRF3, FPR2, GPR39, BEX3, EPHA4, SORT1, MC1R, ACKR5, OSMR, IGF1R, KEL, NT5E, CXCR1, TNFRSF13B, EGFR, EPHB4, AMHR2, GPC4, ITGB2, CAV1, IL20RB, LRRC4C, ACVRL1, IL13RA1, CCR9, CCKBR, SLC16A2, CLEC4M, TNFRSF25, EPHA6, GPR75, CSF2RA, GRPR, CD1A, NMUR1, ERBB2, GFRA1, NEO1, TNFRSF4, ATRN, ACVR1B, NRCAM, ITGA11, STRA6, FLT4, TLR4, F3, MAS1, IL6R, AGTR1, DDR2, NOTCH2, RPSA, TNFRSF1A, FPR3, SORCS3, ROBO4, IFNGR2, SDC3, ITGAV, KIR3DL2, RAMP1, CNTN1, GHR, KLB, IL17RC, PDGFRA, SELE, SORL1, KCNJ15, PLD2, ROR2, NTRK3, NPR2, DCC, TMEM67, TFRC, HCRTR2, NPY5R, CCR2, TMEM222, IL2RB, CXCR3, EPHA2, NPR3, ACVR2B, CD79A, KIR2DL4, KREMEN1, KIT, ABCA1, AGR2, TLR9, CHRM3, KIR3DL1, CDH7, ITGAX, NRXN1, RHAG, ADORA1, C5AR2, SELL, PROKR1, CNTFR, KLRD1, GRIN2D, GP1BA, GPC5, DRD2, IL12RB2, NECTIN4, LMBR1L, PTPRM, FLT3, PLSCR4, TNFRSF21, TNFRSF10B, AXL, LRP8, TYROBP, PLXNA1, ROBO3, ATP6AP2, KCND2, SCN8A, GFRA2, APLNR, CXCR6, GALR1, ITGB8, NECTIN1, EPHA7, DCBLD2, IL17RA, BMPR2, THBD, TACR2, NPFFR1, AVPR1A, TNFRSF13C, BMPR1B, ITGAD, TNFRSF1B, NECTIN3, ROBO1, IL2RG, ITGA6, MC5R, HLA-F, CR1, LSR, ORAI2, F11R, ACVR2A, APLP2, ACVR1, GUCY2C, CCR7, NECTIN2, SCN5A, IL11RA, MCAM, ST14, LPAR1, BAMBI, EPHA8, TBXA2R, GPC1, CCR1, ADORA2B, TGFBR1, LRP5, COL13A1, SLC37A1, CD36, LINGO1, CD74, TLR6, KISS1R, APCDD1, CD82, EPHA3, SCARF1, PLAUR, C5AR1, GALR2, CD27, CD180, PTCH1, GLP1R, ITGB3, EDAR, NMUR2, BDKRB2, CXCR4, TNFRSF10C, CD53, MERTK, EDA2R, CCR10, PTPRZ1, SDC1, ADRA2B, UNC5C, GALR3, ITGB5, LTBR, EPHB1, DDR1, FAP, KLRC2, LRP11, PTGDR2, ASGR2, ROBO2, PTPRU, CALCR, LPAR2, RXFP1, EPHB2, KCNA3, ATP1A3, EPOR, ITGA4, KCNJ4, ITGA1, OLR1, TSHR, FLT1, ITGAM, TNFRSF12A, CD19, IL12RB1, PLA2R1, IL1RAPL1, LRP4, ADGRE5, TNFRSF11A, RYK, PTGDR, MUSK, CD72, DCHS1, GLP2R, EPHB3, IL17RB, TNFRSF9, CXCR2, FGFR1, ITGA5, LPAR3, MET, MARCO, PLXND1, TYRO3, CD81, CCR8, NOTCH4, PTH2R, SSTR1, RHBDL2, CD93, FZD6, CXCR5, ADGRG1, FAS, PLXNA3, EPHB6, ITGAE, PLXNB2, IL18R1, ROR1, LRP1, LGR6, ADGRL1, FCER1A, ITGB1, PLXNB1, CD28, PTPRB, NRP2, ITGAL, CSF1R, LDLR, LIFR, SMO, FGFRL1, UNC5B, CALCRL, ADCY1, OXTR, VTCN1, TNFRSF19, LEPR, CX3CR1, KLRC1, PTPRF, IL3RA, TGFBR3, CDON, HTR6, ACKR2, TACR1, BCAM, KDR, CD1B, PTGIR, TNFRSF6B, EDNRA, ASGR1, RTN4RL1, FZD3, FZD4, IL2RA, DYSF, ERG28, LGR5, SCTR, ADRA2A, ACKR1, IGF2R, ACVR1C, CNTNAP2, ITGA2B, C3AR1, LGR4, IL22RA1, TNFRSF10A, KCND1, ITGA8, TEK, EPHA5, NTRK1, TLR2, ITGA3, IL1R2, NGFR

Column: cd-23-0013_supplementary_figures_part_1_suppsf1.pdf-0-SPP1
Caption: Supplementary Figures 1-10 and associated legends  Click here for additional data file
Genes (14): FOLR2, FBP1, C1QA, APOC1, TREM2, CD9, HTRA1, C1QB, C1QC, FCGBP, OLR1, A2M, ST14, APOE

Column: cd-23-0013_supplementary_figures_part_1_suppsf1.pdf-1-KLRC1
Caption: Supplementary Figures 1-10 and associated legends  Click here for additional data file
Genes (34): SELL, CCR7, S100A4, MAF, PLEK, CST7, CD81, KLRD1, LPAR6, SH2D1A, CD63, S100A10, LTB, CMC1, ARID5B, XCL1, BATF, CKLF, MAL, CD74, GPR183, HOPX, NKG7, GZMA, IL6ST, TNFSF10, KLRG1, CCL4, CD8A, CCL5, ITGA1, SOCS3, TCF7, DUSP2

Column: cd-23-0013_supplementary_figures_part_1_suppsf1.pdf-1-IGHM
Caption: Supplementary Figures 1-10 and associated legends  Click here for additional data file
Genes (32): PRDX4, FKBP11, CFAP251, LTB, XBP1, CHLSN, GMDS, SEC11C, BANK1, JCHAIN, GCSAM, MARCKSL1, GPR183, MEF2B, SSR4, DERL3, STAG3, GCHFR, TXNDC5, MZB1, FCMR, KLHL6, DAAM1, JUNB, KLF2, PLAC8, HSP90B1, ARHGAP24, RGS13, ACY3, MARCKS, CCDC144A

Column: cd-23-0013_supplementary_figures_part_1_suppsf1.pdf-3-ACTA2
Caption: Supplementary Figures 1-10 and associated legends  Click here for additional data file
Genes (13): CD36, COXFA4L2, FABP5, TINAGL1, PRXL2A, COX4I2, STEAP4, TAGLN, GJA4, TM4SF1, HIGD1B, IGFBP2, FABP4

Column: cd-23-0013_supplementary_figures_part_1_suppsf1.pdf-3-Unnamed_3
Caption: Supplementary Figures 1-10 and associated legends  Click here for additional data file
Genes (14): VEGFA, COL6A2, ENG, COL5A3, COL4A1, COL6A3, COL15A1, COL4A4, COL4A3, PDGFC, IL18, SPARCL1, COL4A2, IL33

Column: cd-23-0013_supplementary_figures_part_1_suppsf1.pdf-3-Unnamed_8
Caption: Supplementary Figures 1-10 and associated legends  Click here for additional data file
Genes (17): BGN, MSLN, PCOLCE2, PTN, CREB5, APOE, IGF1, CXCL14, EFEMP1, UPK3B, TIMP2, LRRN4, CLEC3B, GPX3, THBS1, PI16, CD248

Column: 1324.pdf-12-THY10_COL11A1
Genes (8): SAT1, NAMPT, STEAP4, CFD, ITGBL1, IGF1, NTM, COL5A1
